Gene lists read by software from the paper's tables and supplementary files (Rummagene). Names were converted to human gene symbols, whatever the organism studied; row order is not kept.

Genes (2214): RSPH1, CUL1, STK3, GGT7, DAB2IP, ENKUR, UBE2C, DNAI7, ACYP1, PCDHB14, DCAF13, KIFC1, METTL2B, LCP1, TMEM107, HEYL, TOMM5, METTL2A, TRIM56, CSPP1, CATSPER4, SERPINB5, CEP350, EFCAB7, H3-3B, IER3IP1, NUP62, MYCBP, AHSA1, EPS15, NUP98, DYDC1, LRRC71, ZNF226, CFAP69, CCDC172, CRISP2, KIF27, SPMIP6, IFFO2, ACTB, PNN, TACC1, RIBC1, TYMS, MARK1, MMP14, AP2A1, WDR83, ORC1, YBX1, RFXAP, MYH10, TXLNA, HCFC2, ELF3, UBA1, PARP8, CCDC74A, AURKA, FZD4, FSCB, PKD1, PCDHB10, DENND4A, SNRPD3, HSPB2, MTERF2, PSMD7, SLC30A6, AGBL2, DNAI2, MYLIP, NAXE, NAE1, MPDZ, KPNB1, BBOF1, PACS2, ATXN10, GPR62, TMEM190, ADSL, WRAP73, OPN5, STAT3, RPL23, BBS12, CFAP99, GNAI2, IFT52, FOXM1, CDHR4, HSPA1L, ELAVL1, ULK3, RUVBL2, ZRANB3, CFAP107, CDC42BPA, RAB32, ATR, CFAP184, NDUFS1, GUCY2F, SFPQ, L3MBTL1, MRPS14, C2CD3, TTLL6, ZC3H11A, DAW1, NFATC2IP, UFD1, TRIOBP, PIK3R4, USP13, DLAT, HMGB1, COPS2, STRC, RPA1, TOGARAM1, CWH43, CNTNAP2, SMARCE1, EXO1, HLA-C, RPS18, IPO11, THAP6, HNRNPF, RTCB, RPL22, SPICE1, ZNF302, TLR2, ATP9A, TNFSF13B, ESRP2, CKAP2, CCT5, CFAP206, PERP, FKTN, CLBA1, CFAP141, ZC3H14, CPLANE1, SUMF2, CSNK2A1, CCDC61, CNNM3, LATS2, CDK3, OGT, PSMD3, TRAF5, IFTAP, UBE3D, SPAG16, TUBGCP3, ATG3, RABL2A, PAFAH1B1, HEATR5A, CEP128, ATG2B, UPF1, NKIRAS1, MBD1, RBBP9, CFAP100, DDX3X, NPHP4, CATSPER3, SMG6, FAM76B, SCP2D1, ASIC1, RAP1B, LRTOMT, CFAP44, ZNF529, TCP11L1, C16orf46, DYNC1LI2, ASCC3, SEC63, IFT57, WDR38, GORAB, HACD1, HACD3, RPL35, MS4A5, PSMD1, P4HTM, RPL10, RPL23A, FRMD8, CCNB2, PHB2, FARSB, TECTA, CCDC77, PARD6A, HNRNPR, CEP104, ATP6V1C2, ADRM1, PARP2, NPM1, GAPT, EFEMP2, DCPH1, CSNK2A2, TCHP, SYNE2, KIF2A, CEP97, TPRKB, WFS1, KNTC1, PRSS8, DENND2B, RPS11, TEAD2, ZNF766, PPIL2, CTSC, MSN, RERG, SUN2, S100A2, PARPBP, NCAPG, TUBD1, DBR1, PPP2R1A, DNAH12, CYB5D1, CRBN, GLIPR2, TPPP, GOLGA3, CDC16, CD300E, CCDC180, IMPDH2, ADCY10, CHMP3, POSTN, ABCE1, KIF13A, SAXO1, CEP41, CLDND1, RPL28, AK8, POLR3H, ZNF420, APEX1, MAP4, PNMA5, PRXL2C, KLHL20, RAB11A, SUMO2, TRIP10, RBM7, TRNT1, HLA-DRB1, HNRNPAB, GTF3C1, ECPAS, MOGS, LCA5, AGBL4, PLS3, GNA13, DHX9, ICA1L, OIP5, CLIC4, CENPE, PLSCR4, SCYL1, HUWE1, FBLN2, FUS, AP1M1, GNAT1, PSMD13, MAGI2, RPL22L1, SAV1, CILK1, TCEA2, RIC8B, PPP5C, CFAP90, SPAG6, DYNLT1, CNGA4, AKAP3, SLC36A4, IFT172, PPP4R4, MAPK13, LCP2, CDCA4, DRC1, RFX4, SPC24, SUPT7L, TAPT1, HYDIN, RB1, DSC3, ST8SIA4, INVS, ATP6V1C1, PLA2G3, CLIC1, AURKC, H3-3A, PRICKLE2, PIBF1, SPATA7, CFAP300, MTRFR, C11orf16, MORN4, PM20D2, HAUS8, PROS1, YIPF6, SEC61A2, CRB3, DNAAF5, RPS27A, MCM4, LRRC73, MAPKAPK5, NUBP2, SPACA9, HNRNPD, PLPP3, ARHGDIB, KATNAL2, RPL12, TSPYL4, BUD31, SF3B6, LATS1, SRGN, SECISBP2L, DNAAF3, DPCD, CYCS, S100A4, CFAP52, WDR48, OCRL, NBEA, YIF1A, CDCA3, CATSPER2, ZCCHC12, CNGA2, PPAN, C1orf116, DNAH8, CFAP221, GIMAP7, FKBP4, EIF3L, GLB1L, PDE6D, CTHRC1, DPY30, SLAIN2, CCT6A, HLA-DPA1, SORBS3, C6orf118, PLEK, DYNLRB2, TUBB8B, PADI3, FAF1, MAGEA12, WSB1, IFT25, KLHL9, GNA11, NAPEPLD, KRT77, IGFBP7, FAM227A, NEK5, XRCC5, TAF1B, ZBED8, ANKRD31, ANGEL2, FLNB, RPS13, CYLD, COL1A1, PGAM1, DCAF12, FAM184A, CEP126, PPM1M, VPS37A, RTTN, ZWINT, PSMA7, RPS14, TCOF1, SSBP3, GET1, BRD8, PTK2, ATP6V0A4, FZR1, COPS8, CTSO, CCP110, FILIP1, TUB, ANTXR1, EDRF1, SKA1, EIF3F, DCDC1, ODAD1, MELK, IFT20, TSFM, CSNK1G1, NASP, TERB2, CDC42BPG, SEC22C, ADGB, TBCEL, RPS2, CATSPERD, ARIH1, APOL3, GART, NFIA, HTT, RTRAF, PPP2CA, SPEF2, ADH7, GBP1, ZNF468, EXOC5, ZMYND12, VAPB, CTDP1, RPL7, TMEM232, SLC9B1, KLC3, ZNF474, SETD6, SCRIB, METRNL, CFAP46, TSPO, MID2, ATP5MK, IGFBP4, KEAP1, PML, RAVER1, VWA3A, CFAP47, SF3B2, TRIP11, KATNA1, DCAF6, MSH5, POTEI, GNB1, APPL1, TMEM216, NCAPD2, PRXL2B, MYO1E, MDH1B, SLC35A2, PPID, DCTN5, LGALS7, PSME2, SND1, NEXN, RPS20, CCDC14, WRAP53, PFN1, WDR93, TEKT4, WIPF1, GPR87, S100B, RPL18A, TMSB15B, RNF38, DRC5, SHKBP1, ARFGEF2, MRPS30, TOPBP1, SNRPB2, PPP1R35, CLTC, EDC4, ATG7, PPP4R2, GSK3A, C1QBP, UBTD2, PYCR2, PA2G4, DNAAF11, HAX1, HMGN5, DALRD3, KIF5A, ROCK2, SACK1A, SPOCK3, E2F4, RAB3GAP1, TTI2, RPL7A, VCP, MDM2, RMND1, KIF7, VCF2, BLTP1, PCM1, MARK2, LRRC40, OSCP1, CRNKL1, CD58, BRSK1, DCAF16, FBXO15, HMGB4, BBS1, ZNRD2, FUZ, C6orf52, DZIP3, PACRG, PAXIP1, SRSF3, CADPS, PLK4, OPA1, EIF3E, FAIM, PTMA, MAP7D3, ALDH18A1, TYROBP, KRT6B, LRRIQ1, CASK, SAG, TSPYL5, KTN1, DNAH14, MKS1, CDC25B, DDX21, TSC22D1, TXNDC8, TEX9, SPATA6, PKIG, ALMS1, ANXA7, SAXO2, PHACTR3, MIIP, PRKAR1B, HASPIN, PDCL, LRRC49, BRMS1, CNTLN, ZNF214, RGL1, DPY19L2, NFU1, HSP90B1, MOK, IDH3B, NUF2, EFTUD2, PKD2, DYNC1I1, EFCAB12, APOBEC4, RPS3, PRP4K, HEATR1, YPEL4, RPS25, CACYBP, PMS1, RIBC2, OGG1, EPRS1, TTC23L, CYBRD1, ZMYND10, SECISBP2, STX2, TRIM32, MTFR2, AGR3, TBC1D15, PRRT3, TTLL5, FAM81B, DLEC1, TMEM45B, FLNA, DNAL1, OLA1, SLC25A6, HNRNPU, GPC3, TRAPPC3, GRXCR1, NUP35, RFC5, CREBL2, BAALC, RRS1, CTBP1, PLCG1, DYNLRB1, ANAPC1, CCDC148, TROAP, TDRKH, COP1, CFAP251, MAP1A, COL8A1, LRRC23, SLC9C1, ALOX12B, VWA3B, NSF, SEZ6L2, BIN3, DNAAF2, RPL24, MORN1, ZNHIT6, CCDC66, PRKACB, DYNC2I1, PSME1, CDCA5, ADGRL1, FOXJ1, LRBA, ARL2, EFCAB10, SEC23IP, IFT122, CFAP96, PI4K2B, TNPO1, RPL27A, PIERCE1, CCDC24, GSPT1, TTC21B, VIM, SCARA5, DNAAF1, NAP1L5, PLEKHB1, ZNF16, CEP120, BTG3, SHCBP1, HDAC6, DCTN4, LRRCC1, APH1A, SERF2, F2RL1, CCDC191, ARPC1B, GGT6, MYC, PCSK1N, IFT27, CREBRF, PAN3, NME5, TNRC6B, BBS4, THG1L, PRKD3, APP, NPHP1, ZNF544, UQCRH, GINS4, CFAP91, GFM1, CFAP418, PSMB4, VAV3, HIF1A, STOM, TNKS, ACTR10, CEP55, SPEF1, NEK11, MAPRE1, BRCA2, VDAC3, CC2D2A, CTAGE6, CDC45, EP300, AKAP14, RBM25, GAS1, LEKR1, ERICH3, PTPRN2, IFT56, ZSCAN18, CTXN1, POTEH, YWHAQ, DZIP1L, SETX, DNAH6, KIF14, IQCB1, WDR5B, CDK1, LGALS7B, ODF2, CEP76, RBIS, MED29, TMEM218, DYNC1I2, MYO5A, TAPBPL, GALC, CEP57L1, ELL3, EEF1D, SELENOM, IFT43, RP2, ANXA4, CLIP1, PRKD1, ZNF780B, SLC4A8, FBXL7, FAM229B, DNAL4, KRT17, CCDC181, THAP7, MEIOB, SNAP91, PNPT1, ENAH, RPAP3, PPP1R2, KDM4A, SBDS, OSGEP, UFC1, CCDC33, ODF2L, IFI16, GPS1, LRRC43, ANKHD1, USH1G, CCDC102A, CSNK1A1, CEP89, FGFBP1, PSMC2, PPCS, FBXW11, HIPK1, BDH2, CFAP54, PTPRC, SLC44A4, IFT38, RBM39, TSEN2, NDUFAF4, ELMOD2, GSK3B, RSPH10B2, DYDC2, MAD2L1, PRAF2, WDR1, FAM234B, BMP4, FYB1, SCN1A, WWTR1, MPP2, ANKMY1, DNAAF4, RPL14, EXTL2, XRCC6, LUC7L, LSP1, DTL, MYO1G, SERPINB3, XPNPEP1, CBY1, NAGA, TRIM5, HTR6, LRRIQ3, IQUB, BBS2, RSRC2, RALGAPA1, PTPN6, CSNK2B, PSMB9, TM9SF3, RPP38, CFAP97, TTLL8, PSMD2, GALK2, ITGB2, CEP131, GBP2, SERPINB2, NUSAP1, NUDCD2, CASP8, MAN1A1, CIMIP6, AGR2, NONO, FBLN5, ALG13, ATP2A2, RPL38, ARHGAP35, EEF2, MORN2, MUC15, MAP6, RPS15A, RPL21, OXCT2, SCLT1, RFX3, NUDT5, PARVG, RPS28, FLII, CRMP1, KNDC1, RPL30, RAP1A, TEKT2, GIMAP2, CEP112, LCA5L, HSP90AB1, STX8, FAM185A, ZNF875, TPPP2, RABGAP1, CNOT10, NUDT21, EML1, NAA11, TMEM178A, TRMT1L, ODAD3, GABRP, KIF24, LY6D, PPP2CB, USP36, PSPC1, DNAI1, MCM8, TTC16, PLK1, TAS1R1, ATP5F1B, IFT74, MZT1, PTGES3, SLC25A4, MS4A6A, MYCL, TUBGCP4, GRK5, AKAP9, DNAH9, COA4, CACNG8, KIAA0586, ATIC, CYP2U1, ZBTB26, CROCC, CFAP410, KIF3C, ANAPC10, GNAQ, RAB11FIP1, DNAH7, RFNG, IQCH, TMEM50B, CFAP77, RPS7, CCDC157, DCTN1, RAB36, CFAP65, DYNC2LI1, ATP5F1A, MRPL1, FIBIN, MPHOSPH9, ARL6, CKS2, GRM7, CMTM3, MYEF2, CCDC13, PAIP1, SFI1, ATG14, PHF3, KIF6, DNAH3, AP4M1, BEX2, NOP58, YY1, SPATA4, XPNPEP3, MX2, MAPK9, CTSS, EFHC1, RPS4X, RPL29, TLN1, TNKS2, ANXA5, CYSRT1, HAUS5, MINDY4, VHL, TRPC4AP, STIP1, AKAP4, CTSK, LZTFL1, GPR162, ZC3H8, CFAP299, MRPS31, TIGD4, ZAP70, CEP15, ANAPC11, CIMIP2C, DLG5, USP37, KRT1, LYZ, CEP70, TTC8, CYB5D2, ARMC3, DEUP1, CERS1, SPATS1, STK36, CDC20, KDM1A, CFAP95, ENG, TSC1, IFT22, IQCK, SLC25A3, SEC24B, ABI3BP, NAGLU, CNTN2, SAP18, DNAAF10, RSPH10B, DRC11, MC1R, MYCBPAP, ACTG2, MAP3K2, ANKUB1, RPS3A, TUBE1, TTLL10, EVI5L, TFAP2A, TCF4, SYNPO2, HMGN3, PPIA, PPP1R12A, GFY, MYL6, ALOX5, RPS5, RPL13, TSPAN1, CNOT9, CRIP1, LY86, IFT54, CEP72, HEMK1, HLA-DPB1, TBCCD1, LRR1, DEPDC1, KRT10, MRPL47, CEP135, LMNTD1, SQSTM1, IRF8, NAF1, ABHD12B, DCTN6, ARL2BP, CFAP74, SLC35A5, TRIM38, GALNT11, GARNL3, TMEM11, ANAPC7, DNHD1, DNAJA2, SPINK7, SLAIN1, KIF3A, ENO2, RPL6, ROM1, TAF9B, CAV1, ZNF274, ODF1, MPLKIP, DRD1, COPRS, DVL1, THADA, SDR42E2, EXOC3, TENT4B, CIBAR1, RPL10A, RPS24, EFHB, MKKS, HLA-B, PRKDC, RPS8, TUBB4A, U2AF2, TUFT1, BBIP1, SOBP, CHUK, MTURN, ANKRD26, CCDC15, KIF11, EIF4G2, SELL, EXOC7, HNRNPH1, PAQR3, DCTN3, CLASP1, PDE4DIP, KATNIP, DUSP11, ZCWPW1, TYSND1, EMILIN1, HOATZ, CATSPERZ, CUL7, IFT46, XRCC1, TTC19, ELN, AK5, EWSR1, DENND3, PGK2, TRIP13, KIF9, RPL5, ATAT1, ANKMY2, SUGP2, MAPK8IP1, MAN1A2, ZNF91, WDR6, KIAA0753, RO60, FAM81A, CETN2, ACTA2, TXNDC16, EEF1G, ZBTB20, LOX, BUB3, STX5, KRT19, SCG3, TMEM67, HOOK1, THRA, FUT2, OXR1, GLI2, TSKS, PABPC4, POLR3E, KIF5C, PIN4, TSNAXIP1, CUL2, CFL1, RPL18, DDX1, DDX39A, RAB27A, USP51, KIAA2012, NOL8, ZW10, ATP8A2, DAPK3, RSPH9, DPY19L3, CDS1, TRMT2A, MAP2, SDR39U1, PLEKHM1, HLA-F, CCT7, C11orf97, TTLL1, IKBKB, MLF2, PLPP1, RPL13A, HNRNPA2B1, CNTROB, CCDC57, CDKL2, PTTG1, GLI3, CPA4, CSE1L, PIGK, RPS16, COPB2, IK, HNRNPM, SF3A1, CENPU, PLCB2, RPL4, SCD5, ATP5MC3, BLOC1S6, PAK2, GRAMD1C, UGGT1, SPI1, PRC1, U2AF1L4, PIAS2, NCCRP1, TTBK2, PSENEN, TNRC6C, RILPL2, TRIM22, IPPK, BBS9, UBQLNL, PLPPR5, EHD2, SCAMP5, OSGEPL1, CEP57, KPNA6, RAB35, BSCL2, RPS27, MBOAT1, IRAK1BP1, PPP4C, CHIC1, SNAP25, DPF2, CD302, ROPN1L, KIF20B, EIF4A1, TULP3, PKMYT1, ACTR1A, KLHL32, DIAPH2, RPGRIP1, DNAJB13, TBC1D32, POP5, ZNF112, FAM120C, TP53, NPHP3, CNTRL, KIAA0319, ANAPC2, CCDC138, SART3, AAAS, IQCN, CTSW, RNF26, SRSF7, UBQLN4, CLEC7A, DPYD, ALPK1, NACA, RPL35A, HNRNPA3, CCT6B, HNRNPK, BCL9L, NUCLEOLIN, HSP90AA1, LRRC7, AIMP2, FARSA, TMEM248, TSG101, WDR54, AK2, MACROH2A1, BBS7, PHLPP2, CFAP276, G3BP1, MNS1, CCDC30, AK1, POTEE, CILP, SPATA17, PLPPR3, MOS, TTLL7, CEP44, CPAP, ACTR1B, RAPGEF2, TCTN3, STIL, NFE2L2, HAUS1, TMEM213, FHAD1, SPAG8, GNL1, ZFP90, CHSY1, CSNK1D, MYG1, MED27, DHX40, RAB23, DRC3, ZNF780A, DPH2, DDX17, PAICS, DNAAF8, RPLP2, H2AZ2, EPM2AIP1, SP140L, KATNAL1, TTC34, GLT8D1, NEDD1, FSD1, DNAI3, LRRC74B, MAPK8, DNAJA1, KCTD12, MATR3, CFAP43, SLBP, ATG9B, POLD1, CEP68, ANKRD45, RPL27, INPP5E, CFAP20, NUBP1, CEP290, DENND6B, HNRNPA1L2, CENPA, ARMC2, PHB1, ARF4, SF3B1, IFI35, NFATC4, MCM3, RPL11, EVI2B, TMEM138, CNGB3, MTMR2, FOXN3, RPL34, CFAP210, ARHGAP29, CEP295NL, SPTBN1, GTF2IRD2B, DRC9, PABPC1L, ZBBX, FAM161A, ALYREF, POTEC, CCDC3, TNFAIP3, FBXL13, ZFYVE26, MAPK14, ACLY, MRPL10, C20orf96, SMCHD1, CEP43, EPPIN, LYZL4, IGBP1, SUGT1, UNC119B, EXPH5, BCORL1, NUP62CL, MED21, LAMA5, FSIP1, DDX5, CHGB, RPL36, PARP3, BRAF, TMED7, MAPK1, PCNA, ARHGEF10, SERBP1, DYNLT2B, USP21, CKAP5, IQCE, RPN2, RABEP1, FAM3D, SKP1, CTCF, IGFLR1, IZUMO4, SUFU, LCK, PRSS27, CNBP, IFT70A, TOPORS, C5AR1, TUBG2, FBXW10, CFAP161, TRA2B, NEURL4, SCNN1A, SASS6, ERG, SEM1, CCDC60, PSKH1, PRKAA2, TMEM254, FBL, ZNF584, NAP1L1, MITF, ING3, CENPF, TCP11, MROH9, CFAP70, KCTD4, LMNB1, HELLS, U2SURP, PPOX, MIS12, KIF5B, YWHAZ, GTF2IRD2, PRDM15, C9orf152, RXYLT1, AKT1, LSM5, RNPS1, RPLP1, ZNF3, NTPCR, CCT2, RPS21, KLHDC9, FANK1, RUVBL1, HAUS2, KCNH3, MAPK3, CENPK, UTP25, SFR1, IRAK3, JHY, ZNF174, ID3, DNAAF6, SOX2, PPIL6, PARP10, MYO5B, CDK2, C22orf15, UXT, TTC29, NDC80, DPT, INTU, LRGUK, PHC1, RAB8A, PIH1D2, INCENP, GSN, ANP32E, DYNC1LI1, ABHD13, SRP72, LRRC34, COG8, DOCK2, SRGAP3, WASF1, URB2, DYNLL2, IMMT, TIAL1, CDK5RAP3, B9D1, CEP170, CEP152, BTN3A2, PDCD10, SLC30A5, CSAG1, PDIA4, ANKAR, DHFR2, GIMAP5, ZNF701, GDAP1, MAP9, STK40, PACSIN1, DCDC2B, UQCC6, PARVA, IFT88, IPO7, HNRNPL, MAP7D2, CTNNB1, HSCB, B4GAT1, TRAPPC10, PPP4R1, CEP164, BIRC6, TMEM231, ANXA2, DCX, TEX12, EIF4G1, EVI5, SUB1, GJB2, HECTD2, PSMB2, DRC7, CAPZA1, TSSK1B, CSMD1, NEK3, IDUA, POC1A, C11orf65, HAUS3, HYOU1, DRC4, MROH8, DNAI4, ZNF626, POLR1H, PPP1R10, KIF15, PPP1CB, CDK20, MCPH1, CNN1, GNB5, SGPP1, MMRN2, CAPS2, KANSL1, KLF5, C10orf67, DYNC1H1, EIF4A3, RGS22, USF3, CCNA1, RANBP1, GUCA1A, STXBP1, LRRTM3, C21orf140, GUCY2D, PNISR, CRISP1, FOCAD, POTEF, TEKT5, TMEM47, TUBA3C, CDAN1, RSPH3, LRIG3, NBN, ATG5, ERCC6L, C5orf34, SCEL, DRC2, CC2D1B, TUBGCP6, CCT3, RBMX, LMF1, DAPL1, PDZK1IP1, EFR3B, CEP295, PHF19, RIOK2, NUP93, SMAD9, NRM, IMPACT, CETN3, LTN1, TSPYL6, DNAH1, ANAPC13, DYNC2H1, BBS5, HSPA9, MAP1B, PKP3, ENO1, ORC2, CORO1A, RPGRIP1L, COL5A2, RNF19A, ATP2B4, SCARF2, XIAP, LY6H, ACTR3, RND2, KNCN, TXNDC9, EIF1AX, TSGA10, PIK3CG, MND1, PROM2, CIMIP1, POTEG, RACK1, ULK2, LIN52, LRRC18, BRSK2, PALM, NMU, CDC27, NME7, CDHR1, CCT8, SAXO4, ZNF280D, RAD21, CKAP2L, KRT6A, CEP162, TEK, ZNF574, HNRNPC, PIK3CA, CAMKV, CCN2, NOPCHAP1, HAUS6, C10orf90, SLC25A31, CAPRIN1, GRK4, CATIP, SAXO6, CABYR, RPL9, YWHAB, TCP1, FBXW9, AKAP11, LOXL4, ING1, WDR35, BBS10, TTLL3, IGFBP5, NCOA5, OS9, MTREX, CAMK2A, PFKM, CSNK1E, SNRPF, EXOC4, SARAF, PCBP2, SPATC1, POTED, PTPRM, NDN, CC2D1A, MOSMO, ADGRF5, ANAPC4, CFAP157, ANKLE2, H2AP, POTEM, MGAM, SMC3, NUDC, PTPDC1, IFT81, SLIRP, PFN2, SPATA33, OTUD5, CCSAP, CAPRIN2, HAUS4, SYNJ2BP, KIF3B, MEGF10, CCDC90B, CENPH, FAM241B, TMEM270, CCDC88A, FNDC11, GNAT2, COX19, PPP1R42, AP2B1, ARRB2, LRRC46, DFFB, UQCR11, DAZAP1, NUP37, EIF3M, BUB1, CCDC40, TCTN1, SRSF1, COMMD8, TOP2A, DZANK1, ADCY6, ACTR2, TTLL9, SNAP29, TMX2, MVB12B, DNAJB6, PABPC1, PCBP1, KCNK10, KXD1, CIMAP1A, CFAP57, LRCH4, ENTR1, KPNA4, TRIM33, RBM12B, PRPF8, PSMG1, GZMK, IL1R1, SEPHS1, WDR73, COL17A1, RFC4, ZNF121, DNAJC8, DDX6, IKZF5, BNC1, PDZD7, CFAP36, DDB1, BIRC5, DNAH10, CYP46A1, KIF2B, HERPUD2, FEZ1, ZNF76, TMEM209, ZNF20, RACGAP1, BTG4, ANXA1, ROPN1B, LUC7L2, SPAG17, BICD1, DLD, PROCR, SLC52A1, HDAC1, FRMD5, NEK1, CELSR3, CFAP298, CRYAB, GOSR2, KRT5, NDUFA6, TACC3, COPA, LIG3, MASTL, RPS9, CDC20B, MED20, GCN1, LGALS9, S100A11, DDHD2, SKIC8, NCAN, PTAFR, COQ7, TLR1, TRIM2, DDX60L, ESPL1, AUNIP, MCM6, TAX1BP3, TRIM28, EEF1A1, ZC2HC1C, PIK3C3, YPEL5, RABL6, CCDC74B, TULP2, PODXL, PPP1CC, CCNB1, TUBG1, ERN2, PATZ1, CALM3, ARL13B, STMN1, HSF1, ODAD4, NMD3, ADCY3, PIGS, CTF1, SPIN2B, SNRPD2, CCT4, PCLAF, ZNF365, PSMD12, LLPH, MAGOHB, GALNTL5, MAP3K19, NME8, RPL32, HSBP1, SMAD4, BORA, MTG1, CABS1, DLGAP5, KRT6C, PIGR, CRABP2, GPR161, TUBB3, LIMK2, CCDC184, PANX2, VPS26A, ARHGAP44, DHX15, POTEB, PDCD6IP, ANKRD42, TTC12, WFDC6, RPL8, KIFAP3, RAB28, DYNC2I2, DIS3L, RAB11FIP3, RIN2, NAT14, CHMP1A, ZNF566, PSMA1, SLC25A12, KRT9, ZFHX2, COX7B, PSEN1, GDI2, CLCA2, HMMR, HERC2, AFG3L2, IFT140, RPLP0, DCTN2, ZNF527, EVC2, LIAT1, RPL17, TSLIG3B, CALM2, YPEL2, ARHGAP40, TPP2, ZNF268, CAPSL, ATG16L1, CEP20, ELF1, VCL, PLA2G6, DSTN, UBE3A, LZTS3, TGM3, PPP1R11, PTPN23, TWSG1, OFD1, ZNF366, FCER1G, EIF3I, MIB1, PTPRT, PEAR1, MAPK10, FBF1, PRKAR2A, LCOR, RPS15, PTAR1, DOCK7, RABL2B, DIAPH3, CLCN6, KLHL27, TRIM13, SGPP2, SGCE, GLIS2, TMEM167A, HLA-DRA, AKNA, NDEL1, LONRF1, CDK11A, NUDCD3, TUBGCP2, BICDL1, RRBP1, NDUFA10, PPA2, CDC6, PRKAR1A, AJUBA, XPO1, TUBA1C, NEK2, ACTG1, CEP63, ROCK1, MSH3, PIGO, PACRGL, ZFAND1, POTEJ, EPAS1, RASSF1, FRMPD2, CEP95, TEX26, CETN1, ACTL7A, ZNF487, RPL19, MROH2B, ARL8B, RPL31, ABCB10, EEA1, MDH1, RAD51AP1, DEFB1, SH2D3A, MBIP, EVC, KPNA1, PBK, CEP83, EIF5A, STK38L, KRT14, IL1RN, RPL3, VPS39, THRAP3, HOOK3, MECP2, LST1, CSTF3, FBXL2, PCDHB15, WDR19, FXYD5, MORN3, MEAF6, TDP1, BTRC, DNALI1, SH2D5, CCHCR1, TTK, MYH9, ARL3, PIN1, ETNK1, RPS23, CHCHD3, SELENOT, GPC4, SERPINB7, POC5, PLAUR, ATP5MG, CNRIP1, NCBP1, NUP85, SDCCAG8, EMP3, METTL16, MAEA, SF3B3, DNAJC10, HLA-DRB5, AP3M2, TTC21A, VANGL1, AKIP1, ZNF451, PAPOLG, VKORC1, DARS1, CAPN8, SAMD15, LCMT2, CFAP53, SYK, PDE6B, DRC10, SLMAP, SPINK5, EFCAB6, TIMM50, GRB2, MCM7, NUMA1, FAM110A, U2AF1, SYCP3, COMMD10, OAZ3, ANP32B, RSPH14, DZIP1, CCDC89, WDR5, FAM13B, CATSPER1, ENKD1, SPA17, CEP78, ZNF706, F11R, MAP4K3, ABITRAM, ADGRE5, IPO5, KPNA5, SGSH, CFAP20DC, SPTAN1, KBTBD4, CEP250, MEIG1, DNAH2, CTNND1, HLA-DQA1, ZNF10, RPL26, TEKT3, NFAT5, IFT80, STARD9, AHI1, CORT, NLRP4, GPR132, RAN, C1orf87, LGALS3, RPL15, CATSPERE, SYNCRIP, LDHC, RPS19, ODAD2, CATSPERG, CCDC63, URGCP, RNF41, NINL, SRSF6, HPS3, CEP192, CSTPP1, PRKD2, CCDC146, TEKT1, CD74, PRSS23, GPNMB, AK9, TMEM80, EEF1B2, GTF3C2, NEK4, PLK3, BAIAP2L1, AMBRA1, DNM2, MAK, TCTN2, DPYSL2, ATMIN, GOLGB1, DIDO1, BLTP3A, WDR90, POLR2C, VPS35, COL6A1, TUFM, C7orf57, DIXDC1, RPSA, NUP214, TMC5, XPO7, RPS6, HNRNPA1, HSPH1, ARL6IP6, PSMC5, TP53BP1, CHORDC1, PRKACG, FKBP3, ARF3, KRT2, TUBB2B, CASP6, PSMD11
Column: 41598_2020_66453_MOESM4_ESM.xlsx-Cluster_analysis_of_GTEx-Gene_symbol
Caption: Supplementary Information4

Genes (437): RABL2A, TMEM231, APOBEC4, RIBC1, LRRC23, OR2J2, EPPK1, SLC28A3, IFT70A, STK33, TCF24, MORN5, SPATA4, CFAP161, CFAP58, C6orf118, CFAP57, LCA5, WDR49, DCDC2, SVOPL, CIMIP1, ZFHX2, ANKRD66, ZC2HC1C, FSIP1, CAPS, ZMYND12, SPAG17, TCF7, CFAP276, CFAP43, SPAG8, CACNG6, TTC6, C1orf141, ABCB11, LMNTD1, MAK, SLC9C2, CCDC81, ZNF273, IQCK, ADGRD2, PACRG, ALDH3A1, MORN3, PRR29, GRIN3B, MTMR11, DSG2, WDR38, GMNC, CIMIP2B, CFAP263, C10orf53, CFAP157, IQGAP2, ANKMY1, TTC34, DNAAF11, ARMH1, AGBL1, DNAH9, BTC, C7orf57, CLHC1, TSGA10, CCDC60, KCNE1, CIMAP1B, CSPP1, TUBA4B, EFHC2, SPATS1, VWA3B, AGR3, ROPN1L, C2orf81, EXPH5, CCDC191, TTC16, FAM216B, CFAP299, CFAP251, SLC6A16, RORC, CFAP73, TEKT3, PIERCE2, TEKT1, DNAH3, ARHGAP40, RSPH4A, C21orf58, NPHP1, NUP62CL, LDLRAD2, PPIL6, ECM2, ZNF487, C10orf67, FOXJ1, DYDC2, CFAP74, DNAAF3, DNAI2, CFAP91, CFAP46, CFAP20DC, ZNF19, SPA17, SLC23A1, PABIR3, CIMIP2C, MAPK15, STMND1, ZNF474, OR11A1, EFCAB12, ANKDD1B, C8orf34, DYNLRB2, OR12D2, CCDC74B, CFAP96, CFAP70, TOB1, GPR135, ECT2L, IFNLR1, DUSP18, DNAH6, MUSK, SNTN, DNAI7, SLC47A2, PIH1D2, DRC10, BMP3, AK8, LRRC43, TRMT9B, FBXW10, DRC2, FNDC11, CLDN3, STOML3, DAW1, MOK, ANKRD53, SPATA6L, TRIM45, GLB1L, RSPH9, FBXO15, CDHR3, IQUB, DNAI3, HOATZ, UBXN11, C22orf15, JHY, CFAP210, CLBA1, ALX4, DNAH5, RABL2B, CFAP65, FLACC1, ZNF20, UBXN10, MLF1, COL4A6, C1QTNF8, CCDC30, FANK1, KIF24, DNALI1, LRRIQ1, CCDC146, MARCHF10, SLC22A4, CCDC89, NSUN7, CIMAP3, TP73, RSPH3, DNAAF1, ENKD1, CATIP, TCTN2, TTC23L, IQANK1, DYNLT4, C11orf16, AXDND1, SLC34A3, OR5V1, CEP83, TTLL10, CFAP107, AGBL3, LRRC18, RFX3, CCDC40, SAXO2, CFAP418, FBXL13, ERICH6B, CUBN, GRAMD2A, HYDIN, DYNLT5, SPATA17, CIMIP6, CCDC17, SNCAIP, DNAH12, CFAP45, C14orf180, SPAG1, MNS1, RSPH10B2, DNAH10, DYNC2I2, ANKUB1, MAP3K19, BTG4, CATSPERD, DNAAF8, CCDC157, LEKR1, RASSF9, ZNF837, DZIP1L, CABCOCO1, ROR2, MIPOL1, DNAJB13, IL13RA2, OR2H1, CCDC148, FNDC7, AK7, FOLR1, CFAP95, ODAD3, PIERCE1, KIAA0825, CLIC6, PLEKHG4B, PROB1, USP43, DNAH2, CFAP100, DLX3, NXNL2, TP53AIP1, CIMIP5, EFCAB10, CFAP44, GAS2L2, ANKFN1, RGS22, TEX26, TEKT2, RNF224, VSIG8, SAMD15, CCDC39, LRRC9, ZNF396, CFAP184, CFAP300, EFCAB6, NRK, STXBP4, LIPJ, DZANK1, TBX22, KIF27, E2F7, CFAP54, FAM81B, RAB36, CCDC170, BEST4, CDHR4, PCSK4, GLB1L2, ZNF214, LRRC34, TMEM270, CFAP53, VWCE, VWA3A, TMEM232, SMPD2, LCA5L, RSPH10B, DRC12, MYCBPAP, NHLRC4, TMEM234, CCNA1, RIBC2, CCDC175, CFAP90, AKAP14, TMEM67, ST6GALNAC2, AGBL2, DRC9, NME9, BARX2, CFAP52, CFAP141, NEK11, SDR42E2, ZMYND10, ZDHHC1, CFAP47, FHAD1, GALNS, KIF4A, PTX4, SPACA9, DYNC2H1, UBE3D, CFAP69, TMEM212, TIGD4, IFT140, WDR93, ODAD1, CFAP221, CCDC74A, OCA2, CAPSL, KCNJ13, VWA5B1, DRC3, EFHB, COL8A1, CCDC180, ZNF709, MINDY4, RSPH1, DNAAF4, C20orf96, CFAP144, CFAP61, CD36, DTHD1, ENKUR, NEK5, ODAD2, SCGB2A1, CETN2, TEKT4, CCSER1, TCTN1, ULK4, TTC29, DNAI1, DLEC1, CELSR1, DRC7, SAXO4, COL5A1, LRRC71, DEUP1, DNAH1, IQCH, NEK10, LOX, RSPH14, LRGUK, TOGARAM2, CFAP77, CCDC24, CD164L2, CNGA4, DNAH11, CIBAR2, IL5RA, DNAI4, SPATA18, CCDC13, LRRC46, C1orf87, BBOF1, IFT56, FAM227A, ANKEF1, IFT81, EFHC1, ELL3, CLXN, ATG9B, ADIG, DRC5, MTTP, ZBBX, DRC1, SERPINI2, ODAD4, TEX9, MDH1B, SPICE1, TSNAXIP1, CFAP92, CFAP126, DNAAF6, MYLK3, NOXRED1, ARMC2, PPP1R42, MYO5C, ATP4B, WDR90, GALNT3, LRP2BP, GP5, SPEF2, CROCC, ARMC3, SPAG6, MORN1, FRMPD2, DCDC1, ZSWIM2, PARD6B, CCDC33, ADGB, SPMIP6
Column: 41598_2020_66453_MOESM2_ESM.xlsx-All_tissue_gene_clusters-Brain
Caption: Supplementary Information2

Genes (441): PAX9, TMEM270, CFAP251, NPHP1, CHST6, CCDC78, LEKR1, SEC14L3, RABL2A, KCNH3, NUP62CL, VWA7, DCDC1, VWA3A, DNAH2, SPAG8, TOGARAM2, STK33, FBXW10, DEGS2, GPR87, SPEF1, EYA1, CCNA1, APOBEC4, RGS22, CNGA4, CD164L2, KIF19, DRC1, GIPR, CFAP52, DRC12, AGBL4, ADGRA1, FLACC1, BAIAP3, CFAP299, ZNF440, CIMIP1, MYCBPAP, RSPH10B2, TRPV4, C11orf16, RABL2B, ZNF474, UBXN10, HYDIN, LRRC46, DNAAF6, SACK1F, CLXN, WFDC6, SPAG6, CCDC17, SPATA17, HHLA2, CCDC74B, NHLRC4, SLC4A11, CFAP184, CLDN16, IQCH, FAM81B, C2orf81, RP1, TP73, SLFN13, MNS1, MAT1A, SLC22A4, HHATL, MAPRE3, DAW1, CAPS2, LRRIQ1, TTC16, SIAH3, C1orf141, CIMAP3, RBM20, DZANK1, MAP3K19, PZP, GSTA1, STOX1, MAP6, NME9, IQCK, AK9, DYNLRB2, EML6, CCDC74A, RSPH1, DYNLT2B, CFAP53, DNAI4, NWD1, BPIFB1, ODAD2, SLC23A1, RIBC2, CFAP210, TSPAN1, TMEM231, DRC5, PRSS12, FHAD1, ODAD4, CFAP144, AK7, GJB7, PSCA, MYB, TEKT4, CFAP119, NEK11, SRGAP3, SCGB1A1, CFAP107, CFAP57, DOC2A, VWA5B2, CFAP95, EFCAB10, CIBAR2, DRC7, IL5RA, MARCHF10, TTC21A, SERPINI2, CDHR3, MORN5, TMEM232, PLEKHS1, DRC2, CFAP141, SMKR1, DEUP1, HOATZ, EFCAB6, SNTN, CCDC180, SLC9C2, TTC23L, CFAP70, ROPN1B, SPMIP6, DNAAF3, RAB36, TP63, SPAG17, PTPRT, FABP6, CCDC40, ODAD1, CCDC24, CFAP46, SOX2, BARX2, TEX9, DYDC1, PIERCE1, PRR15, CFAP96, CCDC157, FYB2, HCN4, WDR38, CFAP47, CFAP73, CCDC30, ZMYND12, CIMIP2C, FBXO36, KIF24, AKAP14, MORN1, WNK2, SIX1, TTLL6, PPIL6, ATP12A, ERICH5, CAPS, TTLL10, LRGUK, C1QTNF8, CFAP161, CFAP157, PLPPR3, PRR18, STMND1, LRRC26, HNF4G, ANKK1, PPP1R42, SPATA4, DTHD1, TCF24, VTCN1, TFAP2A, WDR49, CCDC175, DNAH3, MDH1B, LRRC56, ZC2HC1C, WDR93, CFAP91, TPPP3, ARMC2, OSCP1, TRIM55, PLPP2, DRC9, C21orf58, CIMIP5, C7orf57, DZIP1L, ANKUB1, DRC3, CFAP276, ANKRD66, NEK10, MUC5B, ALOX15, CYP2J2, CFAP126, RIBC1, SMIM5, GBP6, VWA3B, PRR29, TIGD4, ARMC3, LRRC43, GRIN3B, DNAH10, FOXJ1, EFHC2, BCAS1, ZMYND10, CNTN5, CACNG6, KCNRG, MROH9, MIPOL1, LRRC73, BTG4, DCDC2B, MS4A8, ERICH3, CFAP74, ANKDD1B, CNGA3, CFAP45, MRLN, TTLL9, DNAI1, LRRC71, PCYT1B, AK8, CCDC170, CAPSL, IQUB, C22orf15, CFAP61, PACRG, CFAP54, FAM227A, PIP, TTC29, RSPH14, FAM47E, ENKUR, KIF6, MORN2, CFAP65, FRMPD2, DRC11, CYB5D1, CCDC148, CCDC160, SPAG16, FBXO15, ANKRD45, HCAR1, SPATA18, DNAI2, SRCIN1, DNER, CFAP58, EFHB, ZNF273, PPP1R36, RSPH9, DRC10, HRK, LRRC10B, TMEM212, DLEC1, TTC34, CFAP43, CFAP300, MORN3, CIMIP6, BEST4, ARHGAP39, CCNO, TRIM29, AGBL2, ZNF487, NELL2, KIAA0319, GRM7, TMEM52, TSGA10, CCDC13, CATIP, ADGB, SAXO2, LRRC18, DRC4, NME5, DNAI7, CATSPERD, ROPN1L, SPEF2, LRTOMT, LDLRAD1, CFAP100, EFHC1, DYDC2, LRRIQ3, BPIFA1, DENND6B, ARX, DNAH11, FAM216B, CRISP2, LCA5L, FAM229B, C6, CCDC181, NEK5, CFAP20DC, CCDC190, SPA17, ADH6, DNAH12, RSPH10B, CYP2F1, GAS2L2, CCDC33, LMNTD1, TMEM67, ODAD3, CIMAP1B, LRRC34, TSPAN19, TMEM190, RSPH4A, DNALI1, CETN2, TEKT3, MAK, CFAP77, CHST9, DNAJB13, LRRC23, TEKT1, CDHR4, ESPN, MAPK15, DNAAF1, PLEKHG7, CCDC81, ACSBG1, DNAH9, RIIAD1, NGEF, WDR54, SCGB2A1, ANKFN1, LKAAEAR1, ABCA13, ECT2L, DNAH7, ZSCAN1, CIMIP2B, CABCOCO1, USP43, TEKT2, DNAH6, SAMD15, SPACA9, EFCAB12, ZNF497, PIH1D2, HS3ST6, ERN2, MEIG1, CFAP90, TNS4, TUBA4B, FAM81A, ZFHX2, MOK, OSBPL6, DYNLT4, CWH43, GSTA3, PROM1, KLHL32, TSNAXIP1, CFAP263, FBXL13, FANK1, DNAAF8, CHST5, CCDC146, DNAI3, CTXN1, CLDN8, SDR42E2, EPPIN, ZBBX, SRD5A2, SAXO4, COL28A1, CCDC60, SPATS1, BBOF1, DNAAF11, STOML3, EFNB3, C1orf87, C6orf118, FNDC11, SLC52A1
Column: 41598_2020_66453_MOESM2_ESM.xlsx-All_tissue_gene_clusters-Lung
Caption: Supplementary Information2

Paper: PMC7331728 (part 2 of 3)
